Paper: PMC8216479
Gene lists read by software from the paper's tables and supplementary files (Rummagene). Names were converted to human gene symbols, whatever the organism studied; row order is not kept.

Column: IDRD_27_1775726.nxml--Formulation_Code
Caption: From the results in **Table 3**  Evaluation of niosomesF1F2F3F4F5F6F7F8F9
Genes (7): F7 F9 F8 ATP5PF F5 F2 F3
